Paper: PMC8258673
Gene lists read by software from the paper's tables and supplementary files (Rummagene). Names were converted to human gene symbols, whatever the organism studied; row order is not kept.

Column: DataSheet1.DOCX-1-Target_Gene
Caption: Click here for additional data file
Genes (24): ATP5MC3 CPD DCTPP1 EEF1A1 ENO1 ERCC1 H2AC18 H3C15 H4C14 MAP2K7 MT-ND6 PKM PPP1R9A PSMB3 RBFOX1 RPL35A RPL4 RPS15A RPSA SHTN1 SYNGR2 TIMM10 TIMM23B TRAF5
